Paper: PMC7325970
Source: Rummagene, which extracts columns of genes from supplementary tables. Genes are given as human symbols even where the study used another organism, and not in the table's order.

Column: Table_2.xlsx-Sheet1-Supplementary_Table_2_The_top_100_genes_whose_expression_is_correlated_with_LINC01134_in_TCGA_LIHC_dataset
Caption: correlated with those of LINC01134 in TCGA LIHC dataset using the online tool R23 (**Supplementary Table 2**)  Click here for additional data file
Genes (54): AFMID, AK9, AKAP8L, AKT1S1, ANKZF1, ATIC, BLOC1S4, BOLA2, C10orf62, C15orf40, CBX8, CCDC137, CEMP1, COA3, DHRS13, DMAC2, DNAJB2, DVL1, EIF2D, EIPR1, EXOSC1, EXOSC5, FASTKD4, FNDC3A, GATD1, HIF1AN, KAT2A, LETMD1, LSM4, LYRM4, METTL23, MIX23, MMS19, MRGBP, MRPL10, NAT9, NCBP2AS2, OXLD1, QTGAL, RABGEF1, RGS9BP, SFXN4, SIRT7, SLC26A11, SMG5, SMYD5, SOX12, SPIRE2, SPRN, TK1, TMEM81, TOMM6, TSACC, ZNF692

Column: Table_1.XLSX-Sheet1-Supplementary_Table_1_The_genes_correlated_with_overall_survival_of_liver_cancer_patients_according_to_TCGA_LIHC_dataset
Caption: 100 genes most significantly correlated with overall survival of HCC patients are shown in **Supplementary Table 1**  Click here for additional data file
Genes (84): ABCC5, AGTRAP, AHSA1, ATP1B3, B3GAT3, BRK1, BTNL9, CCDC137, CCT3, CCT4, CDC20, CDC42EP2, CDKN2C, CELSR3, CFAP96, CHEK1, CLEC3B, CLTA, COMMD3, DNASE1L3, DTYMK, EIF2B5, EIF2S2, EIF5B, ENTREP3, ERGIC3, GAPDH, GNL2, GPSM2, HCFC1, HILPDA, HM13, ILKAP, KIF2C, KIFC1, KRABD3, LPCAT1, LRRC41, LYSET, MED10, MED19, MIX23, MPV17, MRPL11, MTCH1, MUTYH, NKX3-2, NUP37, PES1, PIGU, POLR2L, PPM1G, PPP1R14B, PTTG1, RAB24, RAB42, RPUSD3, RRP12, RRP8, SAC3D1, SAMD13, SCML2, SEC61G, SLC11A1, SLC16A3, SLC1A5, SLC29A3, SLC41A3, SMS, SOCS2, SRD5A3, STEAP1B, TAF3, TIMM23, TMEM106C, TMEM147, TMEM185B, TRPC4AP, UBE2S, UCK2, UPF3B, UQCRH, XPO5, ZNF576
